Paper: PMC12821893
Source: Rummagene, which extracts columns of genes from supplementary tables. Genes are given as human symbols even where the study used another organism, and not in the table's order.

Column: 12920_2025_Article_2290.nxml-Table_1-MCC; 12920_2025_Article_2290.nxml-Table_1-MNC; 12920_2025_Article_2290.nxml-Table_1-Degree; 12920_2025_Article_2290.nxml-Table_1-EPC; 12920_2025_Article_2290.nxml-Table_1-Closeness; and 1 more
Genes (10): PPARG NFKB1 JUN AKT1 EGFR CXCL8 GSK3B PTGS2 CASP1 RELA

Column: 12920_2025_Article_2290.nxml-Table_1-DMNC
Genes (10): JUN CASP1 EGFR PTGS2 GSK3B CXCL8 RELA NOS3 TLR9 PPARG

Column: 12920_2025_Article_2290.nxml-Table_1-BottleNeck
Genes (10): PPARG CYP27B1 TLR9 CXCL8 CYP3A4 COL18A1 JUN CDK6 GSK3B PTGS2

Column: 12920_2025_Article_2290.nxml-Table_1-EcCentricity
Genes (10): JUN GSK3B CDK6 TLR9 PTGS2 CYP3A4 EGFR PPARG AKT1 NFKB1

Column: 12920_2025_Article_2290.nxml-Table_1-Betweenness; 12920_2025_Article_2290.nxml-Table_1-Stress
Genes (10): PPARG CYP3A4 EGFR CXCL8 GSK3B NFKB1 RELA AKT1 PTGS2 JUN

Column: 12920_2025_Article_2290.nxml-Table_1-ClusteringCoefficient
Genes (10): PTGS2 CASP1 GSK3B CDK6 JUN TLR9 RELA COL18A1 CXCL8 NOS3

Column: 12920_2025_Article_2290.nxml-Table_2-Gene_name
Genes (5): PTGS2 PPARG NFKB1 EGFR AKT1
